Source: Rummagene, which extracts columns of genes from supplementary tables. Genes are given as human symbols even where the study used another organism, and not in the table's order.

Genes (29): ADH4, ADH7, ALDH1A1, ALDH1A2, ALDH1A3, AOX1, BCO1, CYP26A1, CYP26B1, CYP26C1, DGAT1, DHRS3, DHRS9, LRAT, RARA, RARB, RARG, RBP4, RDH10, RDH12, RDH13, RDH14, RDH16, RDH5, RDH8, RXRA, RXRB, RXRG, SDR16C5
Column: CAM4-9-9462-s001.docx-0-Gene
Caption: a total of 31 key genes in the retinol metabolism pathway were selected (Table **S1**)  Supplementary Material  Click here for additional data file

Genes (30): ADH4, ADH7, ALDH1A1, ALDH1A2, ALDH1A3, AOX1, BCO1, CYP26A1, CYP26B1, CYP26C1, DHRS3, DHRS9, LRAT, RARA, RARB, RARG, RBP4, RDH10, RDH12, RDH13, RDH14, RDH16, RDH5, RDH8, RPE65, RPL7, RXRA, RXRB, RXRG, SDR16C5
Column: CAM4-9-9462-s001.docx-1-Gene
Caption: a total of 31 key genes in the retinol metabolism pathway were selected (Table **S1**)  Supplementary Material  Click here for additional data file

Genes (27): ADH4, ADH7, ALDH1A1, ALDH1A2, ALDH1A3, AOX1, BCO1, CYP26A1, CYP26B1, CYP26C1, DHRS3, DHRS9, LRAT, RARB, RARG, RBP4, RDH10, RDH12, RDH13, RDH14, RDH16, RDH5, RDH8, RXRA, RXRB, RXRG, SDR16C5
Column: CAM4-9-9462-s001.docx-2-Genes
Caption: a total of 31 key genes in the retinol metabolism pathway were selected (Table **S1**)  Supplementary Material  Click here for additional data file

Paper: PMC7774741
